Source: Rummagene, which extracts columns of genes from supplementary tables. Genes are given as human symbols even where the study used another organism, and not in the table's order.

Genes (7): WT1, ZWINT, RBM3, RAN, HMGA2, HMGA1, GAPDH
Column: 41598_2024_Article_75491.nxml-Table_1-Name

Paper: PMC11473660
